Gene lists read by software from the paper's tables and supplementary files (Rummagene). Names were converted to human gene symbols, whatever the organism studied; row order is not kept.

Genes (5): RPS16 RPS17 RPS18 RPS19 RPS20
Column: 395_2021_Article_853.nxml--Figure
Caption: To validate the findings of the transcript analysis, we probed young adult A**1**  Summary of results from Western blots on the three different cohortsS16S17S18S19S20

Paper: PMC7910237
